Paper: PMC3375764
Source: Rummagene, which extracts columns of genes from supplementary tables. Genes are given as human symbols even where the study used another organism, and not in the table's order.

Column: jo300214d.nxml--up-regulated_activity
Caption: transcription factors were upregulated, and the activities of four transcription factors were downregulated (Table **2**)  Transcription Factors Altered in Activity by HNEaTFATF2HSF1NFYBE4F1USF1ATF4FOXO1
Genes (8): ATF3, CDC5L, CEBPA, CEBPD, CREB1, HSF2, SREBF1, TF

Column: jo300214d.nxml--Unnamed_2
Genes (8): ATF2, ATF4, E4F1, FOXO1, HSF1, NFYB, TF, USF1
